Gene lists read by software from the paper's tables and supplementary files (Rummagene). Names were converted to human gene symbols, whatever the organism studied; row order is not kept.

Genes (8): ACTB, ADAMTS6, CNTN1, GAPDH, HPRT1, LAMB3, SNAI2, TGFB2
Column: nihms443496.pdf-0-Gene; nihms443496.nxml--Gene
Caption: SNAI2TGFB2CNTN1ADAMTS6LAMB3ACTBGAPDHHPRT1

Paper: PMC3631284
